Gene lists read by software from the paper's tables and supplementary files (Rummagene). Names were converted to human gene symbols, whatever the organism studied; row order is not kept.

Genes (5): BAMBI AXDND1 BMP7 MAPK8IP2 GAPDH
Column: Table1.xlsx-Supplementary_Table_2-Supplementary_Table_2_Primers_for_quantitative_real-time_PCR_used_in_this_study

Paper: PMC12696748
